Paper: PMC10523499
Source: Rummagene, which extracts columns of genes from supplementary tables. Genes are given as human symbols even where the study used another organism, and not in the table's order.

Column: pnas.2307722120.sapp.pdf-10-Gene_id
Genes (54): ALCAM, ANLN, ARL6IP1, ATAD5, AURKA, BIRC5, BLM, BRCA2, CA12, CCNB2, CDC20, CDKN3, CENPE, CENPF, CENPU, CKS2, CLSPN, CP, CXCL5, DNAJC9, DSN1, DST, ECT2, FAM111B, GOLGB1, H1-2, H1-3, H1-4, HELLS, KIF11, KIF23, KIF4A, KNL1, LCN2, MCM4, MIS18BP1, MKI67, MTUS1, PBK, PCLAF, PRC1, PTTG1, RRM2, SGO2, SLC7A11, SLFN5, SMC2, SOD2, SOX4, SPDL1, TK1, TOP2A, TPX2, TTK

Column: pnas.2307722120.sapp.pdf-11-EZH2
Genes (58): AKR1B1, ANP32E, ARHGAP11A, ATP1B1, AURKB, BICC1, BUB1, CCDC34, CCND1, CCPG1, CDC6, CDCA8, CDK1, CENPK, CENPN, CIP2A, CKAP2, CKAP5, CNTN1, CTNNAL1, CTSB, CTSD, CYP1B1, DCBLD2, DNMT1, FAM107B, FEN1, FGA, FOS, GINS2, LBH, LIMCH1, LPP, MAP1B, MAP7, MIA3, NASP, NRCAM, PHLDB2, PTMA, RARRES1, RND3, SAT1, SGO1, SKAP2, SMC1A, SPP1, SPTBN1, TEAD1, TFPI, TGM2, THSD7A, TRAM1, UTRN, VRK1, WDHD1, ZKSCAN1, ZNF292

Column: pnas.2307722120.sapp.pdf-12-DTL
Genes (44): AKAP9, ALDH1A1, ANKRD30A, ANXA4, AR, ASPH, BRIP1, C1S, CCN2, CLDN1, CLDN2, CST1, CXCL8, DAAM1, DAB2, FGG, GCNT3, GEN1, GOLGA4, H2AC13, JUN, KIF15, KRT8, LIMA1, MCM10, MELK, MET, MT2A, MYO6, NEK2, PDE4D, POLQ, SLF1, SYT1, TAF9, TIMELESS, TNFAIP2, TOP2B, TPM1, TSPAN14, UBE2T, USP1, XRCC2, ZC3HAV1
